Source: Rummagene, which extracts columns of genes from supplementary tables. Genes are given as human symbols even where the study used another organism, and not in the table's order.

Genes (10): ADH5 ZBTB5 SP1 RRM2 ZNF611 NRBF2 MTSS2 RAD18 RIMOC1 NUCB2
Column: main.nxml--Target_Symbol; main.nxml--Target_Ensembl
Caption: from the three databases, as shown in Supplementary Figs. S3A and S3B. Table 3A, **Table 3B**  Targets of hsa-let-7f-5p, hsa-let-7f-3p in TCGA-OVENSG00000197894ENSG00000070081ENSG00000171848ENSG00000185591ENSG00000168795ENSG00000070950ENSG00000213020ENSG00000132613ENSG00000205765ENSG00000148572

Genes (7): PTEN MIDN ZNF532 TMPO SERF1B BCL2L2 WDR53
Column: main.nxml--Target

Paper: PMC10686811
